Paper: PMC10299161
Source: Rummagene, which extracts columns of genes from supplementary tables. Genes are given as human symbols even where the study used another organism, and not in the table's order.

Column: ijms-24-10201.pdf-2-Target
Genes (17): TP53INP2, BCL2, XIAP, ADAM28, PAWR, WNT1, TGFBI, STAT3, MAPK1, CSNK2A1, FOXO1, DCLK1, KLF4, SIRT1, BECN1, ATG12, CFLAR
